Paper: PMC8048997
Source: Rummagene, which extracts columns of genes from supplementary tables. Genes are given as human symbols even where the study used another organism, and not in the table's order.

Column: ALZ-17-446-s001.docx-0-Unnamed_1
Caption: Supplementary information  Click here for additional data file
Genes (9): TREM2 MEF2C INPP5D CLU ABI3 PLCG2 EPHA1 CR1 MS4A2
